Gene lists read by software from the paper's tables and supplementary files (Rummagene). Names were converted to human gene symbols, whatever the organism studied; row order is not kept.

Genes (1984): AAAS, AASS, ABCA5, ABCB8, ABCB9, ABCC10, ABHD1, ABHD11, ABHD4, ABI1, ABI2, ABLIM1, ABLIM3, ABR, ACACB, ACADS, ACADSB, ACADVL, ACAP1, ACAP3, ACAT2, ACBD4, ACCS, ACOT1, ACOT11, ACOT7, ACP2, ACP6, ACSBG1, ACSF2, ACSL6, ACSS1, ACSS3, ACTA2, ACTG1, ADA, ADAM15, ADAM33, ADAMTS10, ADAMTS17, ADARB2, ADCYAP1R1, ADD3, ADGRA3, ADGRB1, ADGRB2, ADGRB3, ADGRG1, ADGRV1, ADHFE1, ADM, ADPGK, ADRB1, AEBP2, AFDN, AGAP4, AGAP6, AGAP9, AGK, AHSA1, AIF1L, AIFM3, AIG1, AK1, AKAP1, AKAP12, AKAP17A, AKAP8, AKR1A1, AKR1C3, AKT2, ALCAM, ALDH1L1, ALDH2, ALDH6A1, ALDOC, ALKBH5, AMY1A, AMY1B, AMY1C, AMY2A, AMY2B, ANAPC11, ANAPC16, ANAPC2, ANAPC5, ANGPTL4, ANKDD1A, ANKRD20A1, ANKRD49, ANKRD9, ANKS3, ANKS6, ANO8, ANOS1, ANTKMT, ANXA5, ANXA6, AP1B1, AP3D1, APBB3, APC, APC2, APCDD1, APEH, APH1B, APLNR, APMAP, APOD, APOE, APOL2, APOLD1, AQP1, ARFGAP1, ARFIP2, ARGLU1, ARHGAP23, ARHGAP32, ARHGAP33, ARHGDIG, ARHGEF1, ARHGEF10, ARHGEF10L, ARHGEF12, ARHGEF26, ARHGEF3, ARHGEF4, ARHGEF40, ARID1A, ARID5B, ARL10, ARL16, ARMH1, ARPC5L, ARPP19, ARRDC1, ARRDC3, ARSD, ARVCF, ASB1, ASCL1, ASIC1, ASPNAT, ASPSCR1, ASTN1, ASXL1, ATAD3A, ATAD3B, ATF4, ATF7, ATG14, ATL2, ATP13A2, ATP13A4, ATP1A2, ATP1A3, ATP1B1, ATP1B3, ATP2C1, ATP5F1C, ATP5IF1, ATP5MC3, ATP5ME, ATP5PD, ATP6V0E1, ATP6V0E2, ATP6V1A, ATP6V1E1, ATP6V1F, ATP6V1G2, ATP8A1, ATXN10, ATXN2, AUTS2, AXL, B2M, B4GALNT4, B9D1, BAALC, BABAM2, BAG3, BAIAP2, BAZ2B, BBS4, BCAN, BCAP29, BCAR3, BCL6, BCLAF3, BCR, BDH1, BDH2, BEGAIN, BEX1, BEX2, BEX3, BEX4, BEX5, BGN, BICD1, BIN1, BIRC6, BLVRA, BMPER, BNIP3, BOD1L1, BOK, BPNT2, BRAT1, BRD2, BRI3, BRINP2, BST2, BTAF1, BTBD17, BTG1, BZW1, C11orf96, C14orf132, C15orf61, C16orf89, C18orf32, C19orf18, C1QA, C1QB, C1QC, C1QTNF4, C1orf54, C2orf68, C2orf72, C3, C3orf62, C4A, C4B, C5, C5orf24, C6orf62, C6orf89, C9orf72, CA2, CABLES1, CABP1, CACNA1B, CACNB1, CACNG7, CAD, CADM1, CALCOCO2, CALM2, CALM3, CALR, CALY, CAMK2G, CAMK2N1, CAMK4, CAMKMT, CAPN10, CAPN2, CARD19, CARF, CARMIL1, CARMIL3, CAT, CATSPER2, CAVIN1, CBARP, CBLB, CBR1, CBS, CC2D1B, CC2D2A, CC2D2B, CCAR2, CCDC117, CCDC149, CCDC184, CCDC191, CCDC24, CCDC7, CCDC78, CCDC88A, CCK, CCL2, CCND3, CCNH, CCNJ, CCNL2, CCS, CCSER2, CCT3, CCT6A, CCT8, CCZ1, CD14, CD164, CD38, CD44, CD47, CD59, CD74, CD9, CDC14B, CDC37, CDC42SE2, CDH4, CDHR3, CDK2AP2, CDK9, CDKN1A, CDKN1C, CDKN2C, CEBPB, CEBPD, CELF1, CENATAC, CENPC, CEP162, CEP164, CEP170B, CEP41, CEP43, CFAP263, CFAP70, CFAP96, CFL2, CGGBP1, CHD4, CHGA, CHGB, CHI3L1, CHKA, CHMP4B, CHORDC1, CHRD, CHRDL1, CHST1, CHST10, CHST15, CHTOP, CIAO2B, CIRBP, CKB, CKS2, CLCN6, CLDN11, CLDN5, CLDND2, CLEC11A, CLHC1, CLIC4, CLIP1, CLK1, CLK4, CLMB, CLSTN1, CLTC, CLU, CLUH, CMAS, CMTM5, CMTR1, CMYA5, CNOT12, CNOT3, CNP, CNRIP1, CNTNAP3B, COL16A1, COL23A1, COL28A1, COL5A3, COL9A1, COL9A2, COLGALT1, COMMD2, COMMD3, COMMD4, COMT, COPE, COPG1, COPS4, COPS9, COQ10A, COQ8B, COX14, COX17, COX18, CPE, CPNE1, CPNE6, CPSF7, CREB3L4, CRIP3, CRIPT, CRLF1, CRTAP, CRY2, CRYAB, CRYBB2, CRYM, CSDC2, CSGALNACT1, CSGALNACT2, CSK, CSNK1E, CSPG5, CSRP1, CTNNA2, CTNND1, CTSH, CXCL14, CXCR4, CXXC1, CYB561D2, CYB5B, CYB5R3, CYP4F11, CYP4V2, CYSRT1, CYSTM1, CYTH3, D2HGDH, DAAM1, DAG1, DARS1, DCAF8, DCHS1, DCLK2, DCTN3, DCTPP1, DDAH1, DDIT4, DDOST, DDR1, DDX17, DDX24, DDX25, DDX3X, DENND11, DENND2B, DENND4A, DENND6B, DEPP1, DGCR8, DGKZ, DGLUCY, DHRS11, DHRS3, DHX35, DHX36, DIMT1, DIO2, DIPK1C, DIRAS3, DISP3, DLC1, DLD, DLL1, DMD, DMPK, DMTF1, DNAAF9, DNAH7, DNAJA1, DNAJB1, DNAJB12, DNAJB4, DNAJC10, DNASE1, DNASE2, DNHD1, DNM1L, DNPH1, DPH7, DPP10, DPP7, DPP8, DPP9, DPY19L3, DRC11, DST, DTNA, DTX3, DUSP1, DYM, DYNC2H1, DYNC2LI1, DYNLL1, ECHDC2, EDEM1, EDF1, EDIL3, EDNRB, EEF1A1, EEF1A2, EEIG1, EFEMP2, EFNA5, EFR3B, EFS, EGLN3, EHD2, EHMT2, EIF1, EIF1AY, EIF2D, EIF2S3, EIF3B, EIF3C, EIF3CL, EIF3K, EIF4EBP2, EIF4G1, EIF5, ELL, ELMO2, ELOVL2, EMC2, EMID1, EMILIN1, EML3, EML4, EMP2, ENAH, ENHO, ENO2, ENOSF1, ENPP4, ENSA, ENTPD1, ENTPD2, EPB41L2, EPHB1, EPHX1, EPHX2, EPS15, ERBIN, ERCC2, ERCC3, ERF, ERGIC3, ERI1, ERMARD, ERMN, ESYT1, ESYT2, ETNK1, ETNPPL, ETV5, EVI2A, EWSR1, EXD3, EXOC1, EXOC2, EXOC7, EYA3, EZR, F3, FABP5, FABP7, FADS1, FADS2, FAH, FAM107A, FAM107B, FAM111A, FAM171B, FAM184A, FAM193A, FAM193B, FAM204A, FAM217B, FAM86B1, FAM89B, FARSA, FASN, FAT3, FBF1, FBXL12, FBXL7, FBXO2, FBXO36, FBXO9, FDFT1, FDPS, FDX1, FDXR, FERMT2, FGF12, FGFBP3, FGFR2, FGFR3, FHIP1B, FIBP, FJX1, FKBP10, FKBP5, FKBP9, FKRP, FLCN, FLRT2, FMNL2, FNBP1, FNBP4, FNDC3A, FNIP1, FNIP2, FOSL2, FOXG1, FOXN2, FOXP1, FOXRED1, FPGS, FRMD4A, FRY, FSTL3, FTL, FUCA1, FXYD7, FZR1, G0S2, G6PC3, GAA, GABBR1, GABRA2, GABRB2, GADD45A, GADD45B, GADD45G, GAK, GALNT11, GAN, GAREM2, GARNL3, GATAD1, GATD1, GBA1, GBA2, GDAP1, GDPGP1, GFAP, GFOD1, GGCX, GJB6, GLI3, GLI4, GLIS3, GLUD1, GLUL, GMEB1, GMPR, GNAO1, GNB4, GOLGA1, GOLGA3, GOLGA6L9, GOLGA7B, GOLGA8A, GOLGA8B, GOLGA8N, GOT1, GPAA1, GPAM, GPATCH2, GPC1, GPHN, GPM6A, GPM6B, GPR143, GPR22, GPR37L1, GPS1, GPT, GPX1, GRAMD1A, GRAMD1B, GRAMD1C, GRAMD4, GRIA2, GRIK4, GRIK5, GRIN1, GRIN2C, GRINA, GRM3, GSAP, GSDMD, GSS, GSTA4, GSTK1, GSTM1, GSTM2, GSTM3, GSTO2, GSTP1, GSTT2B, GSTZ1, GTF2IRD2, GTF2IRD2B, GTF3C6, GUSB, H1-2, H2AC18, H2AC19, H2AC6, H2AZ1, H4C14, H4C3, HADHA, HAGH, HAMP, HAPSTR1, HDAC1, HDAC6, HEBP2, HECA, HEPH, HERC2, HERC4, HERPUD1, HERPUD2, HES1, HES4, HES5, HES6, HGH1, HGSNAT, HHATL, HILPDA, HINFP, HINT2, HIP1R, HIVEP3, HLA-A, HLA-C, HLA-DRA, HLA-DRB1, HLA-E, HMBOX1, HMCN2, HMGCR, HMGCS1, HMGN1, HMGN2, HMGN5, HNRNPA1, HNRNPA3, HNRNPH1, HNRNPL, HNRNPU, HOMER3, HOOK3, HP, HP1BP3, HPCAL1, HPR, HPSE2, HS3ST3B1, HSD17B14, HSD17B6, HSD17B7, HSD17B8, HSF1, HSF4, HSP90AA1, HSP90AB1, HSPA1A, HSPA1B, HSPA2, HSPA8, HSPB1, HSPB8, HSPD1, HSPE1, HSPH1, HTRA1, HTT, HYDIN, ICA1L, ID1, ID2, ID3, IDH2, IDH3G, IDI1, IER2, IFFO1, IFI27L1, IFI6, IFITM2, IFNGR1, IFRD1, IFT122, IFT27, IFT88, IGDCC3, IGF1R, IGFBP5, IGFBP7, IGSF1, IL17RB, IL17RC, IL33, ING3, INHA, INHBB, INPP5B, INPP5D, INPP5J, INPPL1, INSIG1, INTS15, INTS6, INTU, INVS, IP6K2, IRAG1, IRF2BPL, IRF7, IRS2, ITFG1, ITGA10, ITGA6, ITGA7, ITGB4, ITGB8, ITPA, ITPR2, IZUMO4, JADE2, JAM2, JMJD6, JOSD2, JTB, KANK2, KANSL1, KANSL3, KAT2A, KAT2B, KCNE4, KCNIP2, KCNJ10, KCNJ2, KCNJ6, KCTD15, KDM3A, KEAP1, KHDRBS3, KIAA0319, KIAA0319L, KIAA1755, KIDINS220, KIF1A, KIF1B, KIF21A, KIF21B, KIFC3, KLF15, KLF3, KLF6, KLF9, KLHL5, KLKB1, KMT2A, KMT2E, KNDC1, KNOP1, KRABD3, KREMEN1, KRR1, KRT10, KSR2, KTN1, KYAT3, LAMA5, LAMB2, LAMP5, LANCL2, LAP3, LAPTM5, LARP1, LARP7, LCAT, LCN12, LCNL1, LDHD, LENG8, LEPROTL1, LFNG, LGI4, LGR4, LHPP, LMAN2L, LMF1, LMTK1, LOXL1, LRBA, LRIG1, LRMDA, LRP1, LRP8, LRPAP1, LRRC37A2, LRRC37A3, LRRC3B, LRRC49, LRRC4C, LRRFIP2, LRRN2, LSAMP, LSG1, LSM10, LSM14A, LSM3, LSS, LTBP3, LUC7L, LUC7L2, LUC7L3, LYNX1, LYPLAL1, LYRM9, LZTR1, MACF1, MAEA, MAF, MAF1, MAFG, MAG, MAGED1, MAGED2, MAGED4, MAGED4B, MAN1B1, MAN2B2, MANF, MAP1B, MAP1LC3A, MAP1LC3B, MAP4, MAP7, MAPK11, MAPK12, MAPK8IP3, MAPKAPK3, MAPRE3, MARCHF7, MARCKSL1, MARK3, MAST4, MATCAP1, MBD6, MBNL1, MBNL2, MBP, MCF2L, MCM7, MCRIP2, MCTS1, MDGA1, MDH1, ME1, ME2, ME3, MEAF6, MED13L, MED14, MEIS1, METRN, METTL17, MFGE8, MFN1, MFSD8, MGP, MICA, MICALL2, MICOS10, MID1IP1, MIDEAS, MIEN1, MIGA1, MKNK1, MKNK2, MLC1, MLLT11, MLLT3, MLLT6, MMD2, MOB2, MOB3B, MOBP, MOK, MORN1, MORN4, MOV10, MPPED2, MPST, MRAS, MROH7, MRPL20, MRPL21, MRPL51, MRPL55, MRPS21, MRPS25, MRPS6, MSI1, MSI2, MSL1, MSMO1, MST1, MT1E, MT1F, MT1G, MT1M, MT1X, MT2A, MT3, MTA1, MTCH1, MTG2, MTHFSD, MTLN, MTMR1, MTMR10, MTSS2, MTUS1, MVB12A, MVD, MVK, MXD4, MXRA8, MYBPC1, MYCBPAP, MYEF2, MYH7B, MYL5, MYL9, MYO10, MYO15B, MYO6, MYOM1, MYORG, MZF1, N4BP2L2, NAA15, NAA35, NAA40, NADK2, NAGLU, NAP1L5, NASP, NAV1, NAV2, NBPF1, NBPF10, NBPF11, NBPF12, NBPF14, NBPF15, NBPF20, NBPF8, NCALD, NCAM1, NCAN, NCAPD2, NCAPH2, NCBP2, NCKAP1, NDRG1, NDRG2, NDRG4, NDST1, NDUFA3, NDUFAF3, NDUFB8, NDUFS4, NDUFV1, NDUFV3, NECAB3, NEFL, NEFM, NEGR1, NEK1, NELFE, NEUROD6, NFATC2IP, NFATC4, NFE2L2, NFKBIA, NFKBIZ, NFYB, NHERF1, NICOL1, NINJ1, NIPAL3, NIPSNAP2, NIT1, NKAIN3, NKAIN4, NKTR, NLGN2, NME1, NMRAL1, NMT1, NNAT, NOA1, NOG, NOL12, NOL9, NOTCH1, NOVA1, NOXA1, NPAS3, NPEPL1, NPIPA7, NPIPB11, NPIPB12, NPIPB13, NPIPB3, NPIPB4, NPIPB5, NQO1, NR2C1, NRBP2, NRCAM, NREP, NRN1, NRP1, NRSN2, NRXN1, NSD3, NSF, NSG1, NSMCE4A, NSMF, NSUN2, NSUN5, NT5DC1, NT5E, NTM, NTNG2, NTPCR, NTRK3, NTSR2, NUDCD2, NUDT16, NUDT16L1, NUP210, NUP214, NUPR1, NWD1, OAF, OAT, OCIAD1, OCLN, ODF2, OGFOD3, OGT, OLFM2, OPA1, OPHN1, ORC2, ORMDL1, OSBPL9, OSGEP, OTOS, OTUD7B, OTX1, OXCT1, P2RX4, P2RX7, P4HA1, P4HA2, P4HTM, PAAF1, PABPC1, PABPN1, PACS2, PAFAH1B2, PAIP1, PAIP2B, PAK1, PAMR1, PAPLN, PAPOLA, PAQR6, PARP10, PARP2, PARP6, PARP9, PBX2, PCBP4, PCDHGA10, PCED1A, PCMT1, PCMTD1, PCMTD2, PCOLCE, PCP4, PCSK1N, PCYT2, PDCD11, PDCD4, PDCD6IP, PDE3B, PDGFA, PDGFRB, PDHX, PDK1, PDK4, PDLIM2, PDLIM5, PDLIM7, PDPK1, PDPR, PER3, PFDN5, PFKFB2, PFKFB3, PFKL, PFN2, PHACTR1, PHF10, PHF12, PHF21B, PHF8, PHGDH, PHIP, PHKA1, PHLDA3, PHLPP1, PID1, PIEZO1, PIGG, PIGQ, PIGS, PIGZ, PIK3C2A, PIP4K2A, PIP5K1A, PIPOX, PISD, PITPNB, PJVK, PKD1L2, PLA2G4C, PLA2G6, PLAAT3, PLCB3, PLCG1, PLCXD1, PLD3, PLEC, PLEKHA6, PLEKHB1, PLEKHF1, PLEKHG1, PLEKHG3, PLEKHO2, PLIN2, PLIN5, PLLP, PLOD2, PLP1, PLTP, PLXNB1, PMM1, PMPCB, PNCK, PNMA8C, PNN, PNPLA3, PNPLA7, PNPT1, PNRC1, PNRC2, POFUT2, POLI, POLL, POLM, POLR2J2, POLR2J3, POLRMT, POMT1, POU2AF3, POU2F1, POU6F1, PPARA, PPFIA1, PPIA, PPIE, PPIP5K2, PPM1K, PPP1R12C, PPP1R14A, PPP1R15A, PPP1R16A, PPP1R1B, PPP1R9A, PPP2R1B, PPP2R3B, PPP2R5C, PPP4R4, PPP6R2, PPRC1, PRCP, PRELID3B, PREPL, PREX1, PREX2, PRKD1, PRKRIP1, PRKX, PRMT9, PRODH, PRR22, PRR7, PRSS35, PRTFDC1, PSD2, PSMA5, PSMC6, PSMD13, PSMD5, PSME2, PSME4, PSMG1, PTCD1, PTCH1, PTGDS, PTGES2, PTGES3, PTK2, PTMA, PTMS, PTN, PTP4A2, PTPN23, PTPN7, PTPRA, PTPRG, PTPRK, PTPRN2, PTPRZ1, PTS, PWWP2A, PYGB, QDPR, QTRT1, RAB10, RAB30, RAB34, RAB3A, RAB40C, RAB4A, RAD23B, RAMP1, RAPGEF3, RAPGEF5, RASA3, RASA4, RASA4B, RASD1, RASL10A, RASSF4, RB1, RBBP5, RBCK1, RBM19, RBM25, RBM28, RBM3, RBM5, RBM6, RBMX, RC3H1, RCN2, RDH14, REC8, RECQL5, REPS1, RER1, REX1BD, RFNG, RFXANK, RGCC, RGL2, RGMA, RGR, RGS11, RGS4, RGS5, RHBDD2, RHOB, RHOBTB3, RHOG, RHOJ, RHOT1, RHOT2, RHPN2, RIC3, RIDA, RIMS3, RIN2, RLBP1, RMND5A, RMND5B, RNASE1, RNASET2, RNF103, RNF130, RNF141, RNF170, RNF19A, RNF212, RNF213, RNF217, RNF43, RNF44, RNPC3, ROBO3, ROGDI, ROM1, RORB, RPAIN, RPL10, RPL12, RPL18, RPL18A, RPL31, RPL36, RPL37, RPL6, RPL9, RPLP0, RPLP1, RPS15, RPS16, RPS19, RPS19BP1, RPS2, RPS27L, RPS28, RPS3, RPS5, RPS6KB2, RPS6KL1, RSBN1L, RSRP1, RTCA, RTF1, RTN1, RTN4, RTN4R, RUNDC3A, RXRB, RYR1, RYR3, S100A11, S100A6, S100B, S100PBP, S1PR1, SAMD10, SAMHD1, SAP30BP, SAR1A, SAT1, SCARB1, SCD, SCG2, SCG3, SCG5, SCIMP, SCNN1D, SCPEP1, SCRIB, SCRN2, SCYL1, SDC3, SDCCAG8, SDHAF2, SEC14L2, SELENBP1, SELENOM, SELENOO, SELENOW, SEM1, SEMA3B, SEMA4A, SEMA4B, SEMA5A, SEMA6D, SENP6, SENP7, SEPTIN1, SERF2, SERINC5, SERP1, SERPINB9, SERPINE2, SERPINH1, SERPINI1, SEZ6L2, SF3B1, SFMBT2, SFPQ, SFSWAP, SFT2D2, SFXN4, SFXN5, SGIP1, SGK1, SGK3, SGSM2, SH2B1, SH3BGRL3, SH3BP2, SH3GLB2, SH3PXD2B, SH3RF1, SHC2, SHROOM1, SHROOM3, SIDT2, SIPA1L1, SIRAL2, SKIC2, SKIC8, SKIL, SKP1, SLC13A5, SLC14A1, SLC15A2, SLC16A11, SLC1A2, SLC1A3, SLC1A4, SLC20A1, SLC20A2, SLC22A6, SLC25A10, SLC25A13, SLC25A18, SLC25A20, SLC25A26, SLC25A28, SLC25A3, SLC25A33, SLC25A35, SLC25A36, SLC25A37, SLC25A39, SLC25A44, SLC25A48, SLC25A5, SLC25A53, SLC26A11, SLC27A1, SLC29A2, SLC2A1, SLC2A4RG, SLC35B2, SLC35E1, SLC35H1, SLC38A10, SLC38A2, SLC38A3, SLC39A10, SLC39A11, SLC39A13, SLC44A1, SLC44A3, SLC4A11, SLC4A4, SLC5A3, SLC6A1, SLC6A11, SLC7A10, SLC7A11, SLC7A2, SLC8B1, SLC9A7, SLC9A8, SLCO1C1, SLCO2B1, SLCO3A1, SLITRK2, SLN, SMAD4, SMAD6, SMARCA4, SMARCD2, SMARCD3, SMIM10L2A, SMIM12, SMIM45, SMIM7, SMO, SMPD3, SMPD4, SMTN, SMURF2, SNAP25, SNAPC4, SNCA, SNCB, SNCG, SNORC, SNPH, SNRNP200, SNRNP70, SNX10, SNX3, SNX9, SOCS3, SON, SORCS2, SORL1, SORT1, SOX4, SPACDR, SPAG1, SPAG7, SPAG9, SPARC, SPATA20, SPCS1, SPDYE11, SPINT2, SPOCK2, SPON1, SPP1, SPPL2B, SPRING1, SPRY1, SPRY2, SPRY4, SPTAN1, SPTBN1, SPTSSA, SQLE, SQSTM1, SRCIN1, SREBF1, SREBF2, SRGAP2, SRGAP2B, SRGAP2C, SRGAP3, SRGN, SRP14, SRP54, SRP9, SRRM2, SRRT, SRSF2, SRSF3, SRSF5, SRSF7, SSB, SSBP4, SSR1, SST, ST13, ST6GAL2, STARD3, STARD4, STAT2, STIM2, STIP1, STK32C, STMN1, STMN2, STMN3, STMP1, STOML1, STON2, STRIP1, STRIP2, STX16, STX1A, STXBP1, SUGP2, SUGT1, SULT1A1, SUMF2, SUN1, SUPT20H, SVOP, SYMPK, SYNE1, SYNPO2, SYP, SYT11, SYT12, SYT17, SYT5, SYTL4, SZT2, TAB1, TAC1, TACC2, TADA3, TAF1C, TAF3, TAF6L, TAF9B, TAOK3, TARBP1, TARBP2, TBC1D10A, TBC1D16, TBC1D3E, TBL1XR1, TCAP, TCEAL2, TCEAL4, TCEAL5, TCEAL7, TCEAL9, TCF25, TCF7L1, TCF7L2, TCP1, TDRD3, TDRP, TECPR1, TELO2, TESPA1, TFB1M, TFCP2, TFRC, TGFBR3L, TGM2, THAP7, THEM4, THNSL2, THOC1, THOC7, THSD1, TIAL1, TIAM1, TIMP3, TK2, TKFC, TKT, TLCD1, TLCD5, TM7SF2, TMBIM6, TMEM108, TMEM120B, TMEM129, TMEM132B, TMEM134, TMEM160, TMEM168, TMEM17, TMEM175, TMEM176A, TMEM176B, TMEM184B, TMEM201, TMEM205, TMEM220, TMEM222, TMEM240, TMEM259, TMEM59, TMEM59L, TMEM80, TMEM8B, TMEM94, TMPRSS5, TMSB10, TMSB4X, TMUB2, TMX4, TNFRSF12A, TNFRSF1A, TNIK, TNK2, TNNT1, TNRC6A, TNRC6C, TNS1, TNS3, TOB1, TOM1L2, TOX4, TP53I3, TPCN1, TPD52L1, TPH1, TPI1, TPM2, TPM3, TPPP3, TPT1, TRAF4, TRAK2, TRIB1, TRIB2, TRIL, TRIM33, TRIM47, TRIM65, TRIM66, TRIM9, TRIR, TRPC1, TRPM3, TRPT1, TSC1, TSC2, TSC22D1, TSC22D3, TSPAN31, TSPAN4, TSPAN7, TSPO, TSPOAP1, TSPYL2, TSR3, TTC12, TTC14, TTC21A, TTLL3, TTLL4, TTLL7, TTR, TTYH1, TTYH3, TUBA1A, TUBA4A, TUBB2A, TUBB2B, TUBG2, TUBGCP2, TUBGCP6, TULP3, TUT4, TXNDC11, TXNIP, TYROBP, TYW1, U2AF1L4, U2SURP, UBA1, UBA6, UBA7, UBC, UBE2V2, UBE4A, UBR2, UBR5, UBXN11, UBXN6, UCHL1, UCKL1, UGCG, UGGT2, UNC45A, UNC5D, UPF3A, UQCR11, UQCRFS1, UQCRH, USF2, USP11, USP16, USP20, USP24, USP5, USP53, USP8, UVSSA, VARS2, VAV2, VDAC3, VEGFA, VEZT, VIM, VIRMA, VKORC1, VMP1, VPS13C, VPS28, VPS35, VPS37B, VPS53, VSIG4, VSIR, VSNL1, VWCE, WASHC1, WASHC2C, WBP2, WBP2NL, WDFY3, WDR11, WDR13, WDR18, WDR35, WDR45, WDR46, WDR54, WDR59, WDR90, WFDC1, WFS1, WIF1, WIPF2, WNK2, WNT7B, WSB1, WWC1, XYLT2, YAE1, YBX3, YIF1A, YIPF4, YJU2B, YKT6, YME1L1, YPEL3, YPEL5, YWHAH, YWHAZ, ZBTB16, ZBTB20, ZBTB38, ZBTB48, ZC3H6, ZCCHC18, ZDHHC1, ZDHHC11B, ZDHHC21, ZDHHC8, ZEB1, ZFHX4, ZFP36, ZFP36L2, ZFR, ZFX, ZFYVE16, ZFYVE21, ZHX3, ZIC4, ZKSCAN1, ZMAT1, ZMIZ2, ZNF121, ZNF133, ZNF200, ZNF211, ZNF226, ZNF266, ZNF280D, ZNF281, ZNF334, ZNF383, ZNF385A, ZNF404, ZNF500, ZNF511, ZNF514, ZNF516, ZNF532, ZNF554, ZNF587, ZNF655, ZNF662, ZNF669, ZNF770, ZNF814, ZNF875, ZNF98, ZNRF3, ZRANB2, ZSCAN1, ZXDC
Column: DataSheet2.XLSX-40-C19orf44
Caption: Click here for additional data file

Genes (1132): A4GALT, ABCC1, ABCC12, ABCC2, ABCF3, ABHD12B, ABRA, ABTB1, ACP3, ADAD2, ADAM28, ADAMTS1, ADAMTS16, ADAMTS19, ADAMTS2, ADAMTS3, ADAT2, ADCYAP1, ADGRE1, ADGRG2, ADGRG7, ADH1B, ADIPOR2, ADORA3, ADPRH, ADRA1B, ADRA1D, ADRA2A, ADTRP, AEBP1, AGBL1, AGBL3, AGBL4, AGTR1, AGTRAP, AHNAK, AHRR, AJUBA, ALDH1A2, ALDOA, ALOX12B, ALOX5AP, AMIGO2, AMY2A, ANGPT1, ANGPT2, ANKRD22, ANKRD63, ANKRD66, AP1S1, APLNR, APOBEC3A, APOBEC3C, APOL1, APOL4, APOLD1, AQP1, ARHGAP20, ARK2C, ARMC12, ARMC2, ASB2, ASTL, ATAD3C, ATOH7, ATOH8, ATP13A2, ATP1A1, ATP5MC3, ATP6AP1, ATP6V1C1, ATP6V1D, AZGP1, B4GALNT2, B4GALT1, B9D1, BAG3, BARX1, BARX2, BCAR3, BCL6B, BDNF, BEX5, BHLHA9, BICDL2, BLNK, BMP6, BNC2, BPHL, BRIP1, C10orf105, C11orf87, C11orf97, C16orf54, C19orf33, C19orf38, C1QA, C1QB, C1QL3, C1QTNF9B, C2orf80, C3, C3AR1, C3orf52, C3orf80, C4A, C4B, C4orf36, C6orf141, C7, C8orf34, C9orf152, C9orf153, C9orf50, C9orf57, CA4, CACNA1B, CACNA1F, CACNA1H, CACNA1S, CACNA2D3, CALB1, CALHM1, CALM1, CARD6, CASP4, CASS4, CAVIN2, CBLN4, CCDC188, CCDC194, CCDC42, CCDC85A, CCDC87, CCDC92B, CCK, CCKBR, CCL2, CCNA1, CCR1, CCR2, CCR5, CCR9, CCT5, CCT6B, CCT7, CD109, CD14, CD163, CD163L1, CD200R1, CD244, CD36, CD37, CD4, CD44, CD74, CD83, CD86, CD93, CDA, CDC14A, CDC42BPG, CDC42EP4, CDCA5, CDH10, CDH13, CDH23, CDH8, CDK2, CDKL4, CDKN1A, CEBPD, CENPF, CFAP119, CFAP263, CGREF1, CHGB, CHI3L1, CHI3L2, CHML, CHRM2, CHRM4, CHRM5, CHRNA9, CHRNB2, CHST13, CHST3, CHST6, CIITA, CKM, CKMT1A, CLDN16, CLDN4, CLEC18B, CLEC19A, CLEC2B, CLEC4D, CLEC4E, CLEC5A, CLIC1, CLMN, CLPS, CLPSL1, CLRN3, CLSTN2, CMKLR1, CMTM5, CMTM7, CNGA3, CNTN5, CNTN6, CNTNAP1, CNTNAP5, COL13A1, COL19A1, COL23A1, COL25A1, COL26A1, COLEC12, COMP, COX6A1, CP, CPNE4, CPNE8, CPVL, CRH, CRYAB, CRYBA1, CRYBB1, CRYM, CSF1, CSF1R, CSF2RB, CSF3, CSF3R, CSN1S1, CSTA, CTSS, CXCL10, CXCL8, CXCR1, CXCR2, CYB5R1, CYBA, CYP19A1, CYP26A1, CYP26B1, CYP4F12, CYTIP, DAB1, DACH1, DAPP1, DCLK1, DCTPP1, DDIT4, DDIT4L, DDX24, DEPP1, DGKE, DGKI, DHRS7C, DIRAS1, DIRAS2, DLK2, DLL4, DNAH11, DNAH14, DNAH2, DNAH3, DNAJB7, DNAJC5G, DNAL4, DOCK2, DOCK8, DOK1, DOP1B, DRD5, DRP2, DSG2, DSG3, DTL, DYNC1I1, DYNLT3, EBI3, EFHD1, EFNA4, EFR3A, EGFR, EGR1, EMC7, EMP1, EN1, ENO2, ENTPD3, ENTPD4, EPCAM, EPCIP, EPHA5, EPHA8, EPPK1, ERAL1, ERAP2, ERC2, ERFE, ETV3L, EVC2, EVI2B, EVX1, EXOC3L4, F2RL1, F7, FABP1, FAM107A, FAM135B, FAM151A, FAM163B, FAM167B, FAM177B, FAM209B, FAM234B, FAM89A, FARSB, FAXC, FBLN1, FBLN7, FBN3, FBXL7, FBXO40, FBXO9, FCGBP, FCGR2A, FCGR2C, FCGR3A, FCGR3B, FCMR, FCRLA, FER1L6, FEZF1, FFAR4, FGF10, FGR, FHIP1A, FHL2, FKBP5, FLT1, FLT3, FLYWCH2, FNDC11, FNDC9, FOSL1, FOXA3, FOXD1, FOXF1, FOXJ1, FPR1, FREM3, FSTL4, FSTL5, FYB1, FZD2, FZD7, G3BP2, GAB3, GABRA1, GABRA3, GABRG2, GABRQ, GABRR2, GAD2, GALNT15, GALNT17, GALNTL6, GALR1, GAP43, GAPT, GATA2, GATD3, GBP1, GBP2, GCNT4, GDA, GDAP1, GEM, GFAP, GGT7, GIMAP2, GIMAP4, GIPC3, GJA1, GJA4, GJA5, GJA9, GJD2, GLDC, GLI1, GLI2, GLIS3, GLRA2, GLRA3, GLTPD2, GMNN, GMPR, GNG13, GNG4, GNLY, GOLGA8B, GOLGA8S, GOLT1A, GPCPD1, GPD1, GPHN, GPR146, GPR149, GPR158, GPR183, GPR4, GPR52, GPR61, GPR68, GPR78, GPRIN2, GPT2, GREM2, GRIN3A, GRM5, GRM8, GRP, GRTP1, GYS2, H1-2, H2AC11, H2AC6, H2BC9, HAND1, HAND2, HCLS1, HDAC1, HECW1, HEYL, HIC1, HIF3A, HIGD1C, HIPK4, HK2, HLA-DMB, HLA-DOA, HLA-DPA1, HLA-DPB1, HLA-DQA1, HLA-DRA, HLA-DRB1, HLA-DRB5, HMGCLL1, HMOX1, HNRNPH2, HOXA10, HOXA11, HOXA5, HOXC10, HOXC12, HOXC13, HOXC4, HOXC8, HOXD10, HOXD11, HOXD9, HP, HPCA, HPGDS, HS3ST2, HSD11B2, HSPA1A, HSPA6, HSPB1, HSPB3, HSPE1-MOB4, HTD2, HTR2C, HTR3A, HTR4, HTR6, HTR7, HVCN1, IARS1, ICAM1, ID3, ID4, IFITM1, IFITM2, IFITM3, IGFN1, IKBKG, IKZF1, IL13RA1, IL15RA, IL17RB, IL18, IL18R1, IL1R1, IL1R2, IL1RAPL2, IL2RG, IL32, IL9, INPP5D, INSM2, IP6K3, IQCC, IQCF3, IRAG1, IRAK3, IRF8, ISLR2, ITGA5, ITGAM, ITGAX, ITGB2, ITGB4, ITK, ITPKB, ITPR1, ITPRIP, KATNB1, KCNB2, KCNE3, KCNE4, KCNG3, KCNH1, KCNH5, KCNH7, KCNIP4, KCNJ1, KCNJ13, KCNJ15, KCNK1, KCNK2, KCNK3, KCNK4, KCNQ5, KCNS2, KCNV1, KCP, KIAA1217, KIF12, KIF1C, KIF9, KLHL10, KLHL14, KLHL35, KLHL6, KLK5, KLK7, KNCN, KRT1, KRT13, KRT31, KRT33B, KRT5, KRT7, KRT83, KRTAP16-1, L1TD1, LAIR1, LAPTM5, LAT2, LBP, LBX1, LBX2, LCN10, LCN6, LCP1, LDLR, LEF1, LGALS9, LGI2, LHX1, LILRA2, LILRA5, LMNTD1, LMO1, LNP1, LONRF3, LOXHD1, LPA, LRFN2, LRG1, LRP2, LRP4, LRRC24, LRRC32, LRRC49, LRRC4C, LRRC53, LRTM2, LSM11, LUZP2, LYPD8, LYRM9, LYVE1, LYZ, LYZL4, MAD2L1BP, MAEL, MAFF, MAL2, MAP10, MAP1LC3B2, MAPK15, MAS1, MCHR1, MCHR2, MECOM, MECR, MERTK, MFNG, MLIP, MLN, MME, MMEL1, MMRN1, MNX1, MPZL2, MRGPRF, MS4A14, MS4A4A, MS4A6A, MS4A7, MS4A8, MSLN, MSR1, MT1A, MT1E, MT1F, MT1G, MT1H, MT1M, MT1X, MT2A, MTBP, MTHFD2, MUC5AC, MYBPH, MYLK2, MYLK3, MYO3B, MYOT, MZB1, NANOG, NAP1L2, NAPB, NBEA, NBPF10, NBPF26, NCALD, NCF4, NCMAP, NCOA7, NDE1, NECTIN4, NEFL, NEK2, NELL1, NELL2, NETO2, NEUROD6, NFAM1, NFATC1, NFATC2, NFKB2, NGFR, NKX6-1, NKX6-2, NLRC5, NMU, NNAT, NOMO3, NOS3, NOX5, NOXO1, NPAP1, NPAS4, NPBWR1, NPC1L1, NPFFR2, NPTN, NPY2R, NRCAM, NRIP3, NTSR1, NUDT11, NUDT18, NUMBL, NUP210L, NUPR1, NUTM2A, NUTM2E, NWD1, NWD2, NXPH1, NXPH2, NXPH4, NYAP2, OCA2, OLFM3, OPRM1, OR10AC1, OR11H4, OR14I1, OR1F1, OR1L3, OR2T6, OR2T8, OR2W3, OR7A5, OR7C1, OR7D2, OSMR, OSR1, OSTN, OTOA, OTOGL, OTOS, OVOL2, OXCT1, OXGR1, P2RX7, P4HTM, PADI2, PAPOLB, PARD3, PARM1, PARVG, PAX1, PCDHA11, PCDHA13, PCDHAC2, PCDHGB6, PCDHGC5, PCK1, PCP4, PCSK1, PCSK2, PCYOX1L, PDGFRB, PDGFRL, PDK3, PDK4, PDYN, PECAM1, PFKFB1, PGAM1, PGLYRP4, PGPEP1L, PHYHD1, PIK3R5, PIK3R6, PILRA, PITX1, PITX2, PIWIL1, PKLR, PKN3, PKP3, PLA1A, PLAC8, PLBD1, PLCG2, PLCH1, PLCXD2, PLD6, PLEKHA7, PLEKHF1, PLIN1, PLIN2, PLIN4, PLOD3, PLPPR4, PLSCR4, PLXNC1, PNMA5, PNOC, PNPLA5, PON2, POU4F1, POU4F2, PPBP, PPEF1, PPM1E, PPP1R17, PPP1R2B, PRDM10, PREPL, PRKCG, PRKX, PRLHR, PRMT8, PROK2, PROKR2, PRRG3, PRRG4, PRSS12, PTAFR, PTER, PTGS1, PTPN3, PTPN6, PTPRC, PTPRN, PTPRQ, PTPRR, PTPRT, PXDC1, PYDC1, QRFPR, RAB20, RAB27B, RAB36, RAB3B, RAB3C, RAB40A, RAB6D, RAET1E, RALGAPA2, RANBP3L, RASL11B, RASL12, RASSF5, RBM3, RBP4, RCC1, RDM1, RELL2, RESP18, RFC3, RFTN2, RFX4, RFX6, RFX8, RGS1, RGS18, RGS4, RGS7BP, RHBDF2, RHOBTB3, RHOD, RIMS3, RIPK4, RIT2, RMI2, RNASE2, RNASE6, ROBO2, RPE65, RPS6KL1, RSPH14, RSPH4A, RSPO2, RTL4, RTN1, RTP1, RUMY1, RUMY2, RUNX3, RXFP1, S100A11, S100A12, S100A4, S100A8, S100A9, SAMD11, SAMD9L, SAP25, SASH3, SCAI, SCG2, SCIN, SCML4, SCN2A, SCN2B, SCN7A, SELENOI, SELENOP, SELL, SELPLG, SEMA3E, SEMA3F, SERPINA1, SERPINA5, SERPINE1, SERPINH1, SERTM1, SFTPA2, SGCA, SGO1, SH2D1A, SH2D2A, SH2D7, SH3BP5, SHOX2, SHROOM2, SIDT1, SIGLEC14, SIGLEC8, SIGLEC9, SIPA1, SIRPB2, SIX5, SIX6, SKAP1, SLAMF8, SLC11A1, SLC12A1, SLC14A1, SLC15A3, SLC16A14, SLC16A9, SLC17A6, SLC1A5, SLC1A6, SLC22A10, SLC22A17, SLC23A3, SLC26A4, SLC27A2, SLC27A6, SLC2A14, SLC2A5, SLC30A3, SLC32A1, SLC39A10, SLC39A12, SLC44A3, SLC4A10, SLC51B, SLC52A3, SLC60A1, SLC6A12, SLC6A17, SLC7A2, SLC7A4, SLC7A7, SLCO4A1, SLFN11, SLIT1, SLIT3, SLITRK1, SLN, SMAD6, SMIM17, SMIM18, SMIM24, SMIM43, SMPD3, SMTN, SMYD2, SNAI1, SNAP25, SNAP91, SNRPN, SNX20, SOCS3, SOWAHB, SOX9, SPATA31C2, SPATA31H1, SPDEF, SPDYE12, SPHKAP, SPIN2A, SPN, SPP1, SPRN, SPTLC3, SPTSSB, SRARP, SRGN, SST, SSTR4, ST6GALNAC5, ST8SIA2, STAB1, STAC2, STEAP4, STMN2, STOM, STOML1, STON1, STX11, STXBP1, STXBP5L, STYK1, SULT1B1, SULT1C4, SUN2, SV2B, SVOP, SVOPL, SYK, SYN2, SYNGR3, SYNPO2, SYP, SYT1, SYT10, SYT12, SYT2, SYT4, SYTL4, TAC1, TAFA2, TARBP1, TASL, TBC1D9, TBX15, TBX3, TBX5, TCEAL5, TCP11, TDRD5, TECTA, TES, TESMIN, TFAP2C, TFEC, TGFB3, TGM2, TGM3, THEMIS, THEMIS2, THPO, THRB, TINAGL1, TJP2, TLDC2, TLL1, TLR1, TLR10, TLR2, TLR3, TLR4, TLR5, TLR6, TLR7, TLR8, TM6SF1, TMEM156, TMEM196, TMEM200A, TMIGD3, TMPRSS13, TMPRSS5, TMSB15B, TMT1B, TNFAIP8, TNFRSF10A, TNFRSF10D, TNFRSF11B, TNFRSF12A, TNFRSF1B, TNFSF18, TNFSF8, TNIP3, TNN, TPBG, TPBGL, TPD52L1, TPH2, TPSAB1, TRABD2A, TRIM34, TRIM5, TRIM6, TRIML2, TRIP10, TRIP13, TRPC5, TSPAN11, TSPAN2, TUBA1A, TUBAL3, TUBB2A, TUBB3, TUBG1, TULP1, TWIST2, TXNIP, TYROBP, TYRP1, UBE2L5, UBE2QL1, UCHL1, UCP2, UHRF1, ULBP3, UNC5D, USP11, UTS2B, VAMP2, VCAN, VENTX, VEPH1, VNN2, VSIG1, VSIG4, VSIR, VSX2, VWA7, WAS, WDR55, WFIKKN2, WNT1, WNT10A, WNT4, WSCD2, WWTR1, XKR4, YAP1, YBX3, ZBBX, ZBED6, ZC3H12A, ZCCHC12, ZFP36, ZFP36L1, ZFP36L2, ZIC2, ZIC5, ZNF217, ZNF419, ZNF804B, ZNF860
Column: DataSheet2.XLSX-42-IGLC2
Caption: Click here for additional data file

Genes (64): ACTRT3, ADM, ANGPT2, AREG, ARRDC3, ATF3, BAG3, C5AR1, CCDC33, CCL19, CDHR4, CH25H, CR1, CRYAB, CX3CR1, CXCL8, DDI2, DEPP1, DHFR, DNAJB1, DNAJB4, DYDC2, EMP1, FCGR3B, FOS, FOSL1, GADD45B, GADD45G, HILPDA, HMOX1, HOXC10, HSPA1A, HSPA1B, HSPA6, HSPB1, HSPH1, IER5, JUN, LTF, MAFF, NFIL3, NPAS4, NPIPA8, NPIPB15, PLIN2, POU4F1, PPP1R15A, PTGS2, RGS1, RGS16, RPL17-C18orf32, RPS10-NUDT3, RRAD, SERPINH1, SIK1, SLC14A1, SLC38A5, SOCS3, SPAG6, STC1, THBS1, TIPARP, TMIE, ZC3H12A
Column: DataSheet2.XLSX-49-LRRC71
Caption: Click here for additional data file

Genes (6): HBA1, HBA2, HBG1, HBG2, SLC25A37, SLC25A39
Column: DataSheet2.XLSX-50-SLC25A43
Caption: Click here for additional data file

Paper: PMC8554124 (part 10 of 20)
